Source: Rummagene, which extracts columns of genes from supplementary tables. Genes are given as human symbols even where the study used another organism, and not in the table's order.

Genes (5): EEF1A1, SSBP2, PIK3R3, DHFR, ATG10
Column: gm83.nxml--Gene_name
Caption: and Caco-2 cell lines, between MCF-7 and MDA-MB-468 cell lines, and among MIA PaCa-2, K**5**  Genes differentially expressed in common among colon cancer cell lines resistant to MTXDHFRPIK3R3EEF1A1SSBP2APG10L

Genes (716): EGLN3, SNAI2, LMNA, SLC3A2, MRPL53, ALDH1A3, RRN3, WBP4, GABPB2, TBC1D9, ACTR10, SLC19A1, AMMECR1, FAM174A, VAPA, RAB30, SLC7A11, DNAJC12, STX8, GPER1, ZNF226, PMEPA1, B3GNT5, RNF41, RBMX2, MYADM, GABBR2, IFT122, PKIA, BAMBI, MYC, NOB1, UGT2B15, OGFR, TRAF7, ADD3, STMN3, COMMD10, TNS3, CD44, BDKRB2, NRCAM, SLC25A35, STC1, PLAAT3, NDUFV3, DKK1, SESN2, HS3ST3B1, LRIG1, VAV3, GEMIN4, L1CAM, LMCD1, ELAPOR1, PARD3B, AUP1, POLR3C, ARL8A, DHFR, QKI, CDT1, RAB29, TKT, SIAH1, WIPI1, BHLHE40, ZNF572, TMED8, NRG3, GPC4, SLC13A2, MATCAP2, CREM, CCDC88C, LHFPL2, TAPBPL, DHRS2, DNAJA4, MTX3, ADCY1, MNT, TARS1, TMPRSS4, HDAC11, GFER, BCL2L11, COL12A1, DNPEP, ZFYVE16, IL17RB, ELL3, GPR37, AQP3, PIP4K2A, HSPA6, MBOAT1, ZNF593, NSA2, SMURF2, H4C14, IFRD1, PDK1, SRD5A1, MAP3K1, UST, CSNK1G3, SETDB2, KCTD12, MORC4, SCUBE2, SLC16A6, PHGDH, HEXB, PRR15, DLG5, CSRP2, FRK, PPM1E, PCDH7, GSTM1, CAV1, NPC1, MVB12B, QDPR, CCR1, EYA2, PRSS8, APCDD1, SNX5, LMBR1, SDK1, TIMM8A, ANXA9, ADGRL1, S100A4, CBFA2T3, KLF9, GNAS, NFE2L1, ZMIZ1, SPATA13, FOXO3, SLC30A3, FADS1, NEK3, ANOS1, ZNF598, PLSCR3, AKR1C2, GJB3, ACVR1B, BOLA1, XIAP, FSD1L, VEGFA, MGMT, PLK2, DNAAF1, ANXA2, MAP2, TBC1D16, ENTPD7, TAOK2, SIPA1L3, CELSR2, FGF13, ZDHHC9, MAP3K8, ITPR3, ANKRD12, GLUD2, UCP2, HSPB8, CEBPG, ZRANB1, MAP3K20, NDUFAF2, PHB1, PRSS23, CLIC3, SERPINA3, SCRN2, TIMP2, CYP1A2, CBLB, DDIT4, MEIS1, TNFSF10, CENPE, ZNF516, U2AF1, EVL, IGFBP2, GALNT7, ATP9A, PKN1, PLOD2, DIRAS2, RGS10, AVL9, AGPAT3, UGCG, HSPA9, GAB2, CTTN, SATB1, DLG1, GPT2, MAP9, EPHB2, ENTPD6, CPD, CDKN2B, CORO2A, RPGR, DMRTC1, PSG9, PPP2R2D, BLVRB, TLE1, CLGN, MTHFD2, TRAF4, TPD52, PCK2, HNMT, TUSC3, PASK, ASMTL, ELOVL5, SLC1A5, COBL, TMEM161B, GRK6, WAC, MPP7, NT5DC1, KSR1, SOX2, CAV2, EIF4EBP1, STAG2, BAIAP2L1, LRATD2, TMEM50B, BDH1, RHOQ, OCLN, ONECUT2, SYTL5, EML4, MAST3, HOMER3, SLC25A33, SFN, EGFR, RBMS1, IGFBP3, TLE4, PRKAR2B, BUB3, GALNT12, CDV3, CHN1, UNC5B, MID1, ELL2, RAB39B, HHEX, SLC25A6, DHRS3, RAD54L2, SLC35C1, ZNF138, UTP14A, TST, SIL1, MB, DUSP4, TXNIP, MOCS2, GRB10, CXCR4, RAB14, HOXB9, PPM1B, GALNT6, SRP19, EMG1, PRICKLE1, MRPL9, GSTM4, CALML5, ZSCAN16, PRICKLE2, ALG13, CSNK2A2, MYLIP, FAM24B, ZNF286A, DNASE2, CFAP36, TRIB3, BTG3, TIMM8B, RGS22, SLC7A5, SERTAD3, SCML1, SLC17A5, FAM20B, PDE4DIP, CERK, STK39, GRAMD1A, HLA-DRB3, ZNF57, NFIL3, CD55, RPS21, SSX2IP, TACC1, PRIM1, RPS6KA2, DDX21, NSMCE1, ZNF141, BTG2, B3GAT3, LARGE1, ZNF256, MNS1, KITLG, MECOM, SLC6A6, RRAGD, CARS1, PYGL, SEC24A, CD59, YARS1, DTNA, ACTG2, HPGD, WDR90, NXT1, MITF, INO80B, RABGGTB, TIPARP, RAB31, N4BP2, MGP, BAG1, TPST1, TBL1X, KCNE4, POLI, EIF1, PTEN, DUSP5, COL21A1, SULF2, TRIM2, PDE8A, JAG1, GSC, RAD51C, SOCS2, GSE1, IL13RA1, SLC38A6, NHSL1, SLC39A6, BNIP3L, PCDHB14, TGFB2, ALAD, SSPN, GPATCH2, IGF2R, KLF11, RNF144B, DYRK2, RPRM, LTBR, MLPH, NQO1, STAMBP, MGLL, RAMP3, SETMAR, ELP2, EEF1A2, MSL3, LY6D, POLR1D, GNAI1, ZHX2, MTSS1, DCLK1, BLVRA, MCTS1, GLDN, DGKE, NMT2, ZNF24, SHMT2, SLC7A1, ATXN1, MDK, PPP2R3A, TNFRSF18, RABEP1, ETS2, DSE, SALL4, QPRT, MAOA, LIME1, PCED1B, HLF, NEK6, UPK2, SAT2, ANKRD39, SMPDL3A, DHCR24, RTL8C, CDK7, IRF2BP2, BEX2, VLDLR, USP32, CEP120, LHX2, KLC1, SLC27A2, CXXC1, MX1, SQSTM1, LOXL4, SSBP2, ZNF703, THRB, LRP6, RAD17, CTSB, DNAJA2, ANLN, SLC24A3, ANXA1, ZCCHC9, APC, RBP1, ATP8B1, SEMA4C, XPOT, C1QTNF6, ALDH3B2, ZBTB25, CA2, PFAS, KDM6B, CIDEB, ASCL1, SP100, NLK, MZF1, RCAN1, THOC5, RGS6, SLC1A4, E2F5, KRT17, AARS1, ARRB2, GRHL3, SDC2, CLSTN2, MAPK6, CDC42SE1, CERS6, AFF3, CCDC57, ATRNL1, MRPS30, SFXN4, FUT8, RFESD, ARID4A, HOMER1, ACSL1, ZNF467, RAP2C, FKBP11, SUPT4H1, GBP2, MOCOS, NPHP4, PHF21A, LAMB3, PACSIN3, P4HA2, AP1S3, GBP1, TNFAIP3, DAB2, CTBP2, TRPS1, ASTN2, ASB3, EPB41L4B, WIPF1, VAMP2, ABCC3, HMMR, CTNND2, TACC2, NEK2, BCL3, KCTD15, SMYD2, IRX3, SERPINA5, CERS2, CFL2, PMP22, TNFAIP2, RAB11B, NUPR1, CCN1, IL4R, TENT2, SERPINA1, TMEM9, AK7, AIFM2, ARID5B, CYP1B1, FAM171B, PRLR, BNIP3, TSPAN13, DHRS7, PPFIA1, RASGRP1, KIAA0586, DLX1, EBNA1BP2, SERPINB6, DIXDC1, AGR3, MPZL2, SNX10, GPR37L1, BLNK, ITGA2, MRPL10, HDHD2, ZNF610, WDR19, HMGA1, SLC6A14, TCEAL3, STAM, AGR2, PCP4, AMIGO2, SGCB, BIRC5, FGFR3, TTC9, TLE3, SRGAP1, TIMP3, CBS, FAM117B, MYB, KRT13, JMY, ALDH6A1, ABCA12, RPRD1A, TBCA, ESR1, ABCG2, BRF2, TPCN1, INHBE, GDF15, WDR72, EEF1E1, CADM1, TAX1BP1, POLD4, SLC12A2, NSMF, NOP53, RPL26, CAPN12, ARMCX2, VRK2, YIPF6, ASS1, TXNL1, PSCA, LIMK2, NFATC2, SYTL4, RAMP1, LXN, FRMD4A, TRIM7, NFATC1, THBD, PITPNM2, IER3, LCN2, RLN2, FNIP1, DHPS, FN1, TRIM37, UTRN, FCRLB, ASNS, IDH2, STK17A, TCEAL1, PLCB4, RBCK1, DSCAM, HOXA5, LLGL2, TCEAL4, FGFR1OP2, ID2, HEY2, NAA38, MUC1, PLCB1, ADIRF, TMX4, STARD10, FLOT1, ARL4C, PNPO, TCEA2, TESMIN, FGD3, CSTA, KAT6B, PTTG1, SACK1B, S100A16, SPECC1, KIAA0513, RPL29, ELOVL2, SNX24, AKR1C1, PTGR3, PDS5B, ERBIN, LRPPRC, PAPSS2, SAMD4A, TAF1D, STON2, TNFRSF11B, RDX, SGF29, TNFRSF1A, CLN3, PRPF8, RERG, LGALS3BP, FTH1, PLEKHA2, GKAP1, TIFA, TGFBI, TPK1, JARID2, TBC1D1, SUSD4, TP53, ATP1B1, NPEPL1, HPCAL1, NUP88, FHL1, CEACAM6, RTN4RL1, LY6E, AGGF1, RHBDL2, SYNPO2, PQBP1, RANGRF, PYGB, RAB11FIP1, UPK3B, PLAC1, UBE2F, PGM2L1, ZBTB33, OSBPL2, HK2, RRP12, ENPP1, CIRBP, PEX11A, MPEG1
Column: gm83-S3.xls-Hoja1-Unnamed_1
Caption: Additional data file 3The list was generated using GeneSpring software v 7.3.1. Out of the 54,675 transcripts contained in the microarray, 21,438 passed the control strength filter, 3,052 the Benjamini and Hochberg false discovery rate-corrected P < 0.05 filter, and 1,002 remained after filtering for at least a twofold expression difference (the genes presented in this file)  Click here for file

Genes (362): ZBTB24, SLC18A2, DHFR, EMILIN2, DENND1A, CDR2L, ZDHHC2, CAB39L, SPAG5, MTIF2, HDAC2, MRPL22, PSMD11, CSRP2, RNF14, INSR, SCARB2, ASS1, MRPL45, SIX1, NDFIP1, UTP14A, ZFHX3, CCNH, MED1, CYP3A5, TF, RPP25, RIDA, SLC46A1, DHX30, RAD50, GRIA1, ANK1, CDCA7, TBC1D31, ZNF395, SNX27, SCLY, TRIM22, BCL2L11, TFB1M, MAP1B, GRPEL2, ZFYVE16, COBL, SLC25A32, KCTD15, CRISPLD1, RANBP6, UNC13A, FAM78A, TFPI, CXXC5, CEBPD, LARS1, WDR72, TET1, CAPRIN1, EPB41L5, RPL28, PTK2, KCTD9, TSHZ1, CILK1, TUBB2B, CCND2, YEATS2, GTPBP3, CCNB1IP1, PFDN1, PAWR, RRBP1, COLGALT2, MYLK, SHMT1, TCOF1, PPIC, LAMA5, BIN1, MITF, TNIP1, ZDHHC17, TENT2, SOCS7, ZBTB10, NR1D2, ENTR1, SH3BP4, NSMAF, DHRS7, SOX4, TMEM116, BBX, NEFH, NKX3-2, PHGDH, BCLAF1, TRIM73, CPNE8, RBM39, PAM, CCAR2, LYAR, WDR55, RSAD2, FMNL2, TBC1D4, UBE2D2, ZNF521, CRTAP, ZNF18, ZXDB, AKR1C1, RPL5, MYO19, PNRC1, HES1, RIF1, ARHGEF1, NLE1, MS4A3, PPFIBP2, CAMK2D, NKX2-2, PTGR3, IGF1R, MGAT4A, ZNF506, POGK, TAOK1, PLEKHA1, RPL22L1, ZFPM2, ABRAXAS1, CANX, RRS1, MFHAS1, HOMER1, SLC39A14, SEMA4C, SLC26A2, LRIG1, LMF1, POLR3G, RPS23, LAPTM4B, TENT5C, DHX33, RHOT1, MYB, TANC1, SLC35C1, POP1, ANKH, FANCM, RCN1, CALML4, TRIM16, SEPTIN8, ODF2L, MPP7, CMTM7, CDK5R1, COL4A2, NR2F2, MSRA, ADPRM, DDX52, UGT8, CMYA5, AMACR, SMC1A, DCAF4, HS3ST3A1, HSD17B12, TTC13, PPP2R2D, JMY, TAP1, CTSV, RBM22, LARP1, THOP1, KLC4, LIPT1, RHOQ, GEMIN5, CHD7, CNN3, BLMH, RHOBTB1, CA2, HJV, SSBP2, GPT2, HS3ST3B1, CKMT2, ME1, TMEM167A, ZNF493, COMMD8, NPL, SPAG16, PABPC1, RAP2A, MPPE1, TIFA, TBC1D16, ELAVL1, KLF16, MTARC2, GM2A, SSH1, FOXC1, UBTD2, TPD52, RGS16, AKR1C2, PAX6, SMARCA1, RPS6, SERINC5, NOB1, POLDIP2, MAP3K20, SPHK1, SETD7, CNNM2, EEF1A1, RPL31, PINX1, GYG1, TRAK2, CNNM3, OSBPL6, IFI16, ELL2, RNASET2, NFXL1, ASIC1, GATA6, NOL7, PGLYRP4, UHRF2, MSH3, HNRNPU, TAF5L, INTS10, AGTPBP1, RAP2B, VWA5A, FBXL17, STXBP6, SOX5, RAP1GDS1, USP13, ACYP2, MAML3, RNF149, TARBP1, MPDZ, KLF15, RDH10, TRIM6, MICALL1, CENPV, ENO3, GNPDA1, ANXA4, ZBTB16, OSGEPL1, SMARCD3, FBXL19, SPINK4, ANXA6, STC2, RELN, PPP2R2A, SERPINF1, NCK2, UBXN6, PRCP, TENT5A, PSIP1, ZDHHC11, XRCC4, ADD2, GSTA4, NT5M, KCNH2, CELF2, ZCCHC9, PDCD4, RPL23, GAGE5, MATK, KDM4B, UTP6, UBE2S, PTCD2, KIF21A, RPL37, GBP2, GNG12, VIM, CNOT8, RNF125, PYGL, LEAP2, SOX1, HERC5, BTG1, NSRP1, HMGN5, DNAJC12, RTTN, PEMT, RBMX2, S1PR3, PIK3R3, CABLES1, BLTP2, NOS3, MAN2A1, TMEM97, ADI1, PHF11, HAUS6, RIC1, PDE4DIP, PLEKHH1, ZNF177, TCF4, ZNF286A, GSDME, RPL13, SLC7A2, SMAD1, ADCY7, SLC4A7, STK39, NBEA, CDCA7L, ATP2C1, MERTK, ATG10, EPB41L4A, PHACTR1, LAMB1, ATP6V1E2, GNAS, SPECC1, MCM6, RPS6KA2, HLA-DOB, PITPNC1, SAMD11, METTL8, SMARCA2, RBM27, KIAA1549
Column: gm83-S6.xls-Hoja1-Unnamed_1
Caption: Additional data file 6The list was generated using GeneSpring software v 7.3.1. Out of the 54,675 transcripts contained in the microarray, 24,964 passed the control strength filter, 5,805 the Benjamini and Hochberg false discovery rate-corrected P < 0.05 filter, and 490 remained after filtering for at least a twofold expression difference (the genes presented in this file)  Click here for file

Genes (631): GLO1, UNC5B, ZCCHC2, ID2, B4GALT1, PPP1R15A, DNAJA4, CYBRD1, ZFYVE16, LMCD1, IL18, BCL6, S100A10, ZCCHC7, FXYD3, PMEPA1, HMGB1, GGA2, PSMD11, MAP3K4, KCTD12, FAM111B, PPP1R12C, SLC26A2, DHCR24, ZNF235, MAGEA6, POLA2, MRPS6, ARHGEF7, KALRN, KRR1, SAMD13, ABCC4, AKR1C2, MTIF3, UFM1, ORAI2, NIBAN1, SLC39A10, SEC14L1, MYB, IFI16, SQOR, ZBTB38, ZNF580, EFNB2, PCSK5, ANXA9, BTBD16, JAG2, TOX3, QRSL1, CCNE2, FOSL2, SIPA1L1, SEC16B, CLRN3, SH3PXD2A, UBLCP1, KLK12, TRIM31, MTCL1, PDGFC, GTF3A, FGF9, TGM2, CD24, LOXL1, SAMD4A, IL20RB, SBSPON, PCGF5, TRIM7, GAS6, LPAR6, FGFR4, KCNJ14, RUNX2, SPTLC1, NT5DC1, MCTP1, PDS5B, CCDC126, PGK1, PARP4, RHOF, HSP90AA1, ZFP36L2, ANXA13, KLHL20, GPR19, CDC42BPA, RTP4, LGR4, RAP2A, MICU2, LCN2, ADK, CXCL11, MAP1LC3B, GJB6, MYH14, CBR1, TNFSF10, NDRG2, PAN3, UPP1, GPALPP1, RNF183, GMDS, PCNX1, SAP18, XPO4, NINJ2, PCK2, PBRM1, FLNB, CD47, AGR2, GTPBP2, METTL21A, LRRC34, PFKFB2, TIMP2, PSPH, RASA1, SYT13, PAK1, FBXL4, SLITRK6, APOL1, DCAF10, AXL, PLSCR3, CEACAM6, CADPS2, SERINC2, DSE, LIPG, USH1C, FA2H, NEK6, ST3GAL1, PCOLCE2, SDF2L1, CREB3, LAD1, PRSS23, CYP1B1, TSPAN12, MACROH2A1, KRT85, ASRGL1, DNAJB9, ADAT2, GDPD1, PHLDA1, CDC42EP3, VNN1, MAN1A1, TRIP6, DOK7, ACTA2, GDF15, RCAN1, CHPT1, DCBLD2, EMP3, MCM6, CITED2, DDIT3, IMPA2, PLXND1, KRTAP4-1, TSPAN8, ZNF302, DHRS13, ZNF655, RGS2, SLC5A3, TFF1, FUCA1, MCM10, ARHGAP29, PPP1R1B, ZNF548, SIPA1L2, ABCG1, MKNK2, ING3, CFTR, S100A2, PLCL2, SPG11, CD302, F5, F12, TMEM132D, ABHD2, TMT1B, TMEM97, FAM89A, ETS2, TPM4, SMARCA1, SERPINB9, CXCL10, ZMYM5, COQ8A, GLMN, TMEM109, RGS10, GOLT1A, HS3ST1, RARRES2, CKB, SERF1A, PRB1, TMF1, CUTC, IDH2, FFAR4, SLC7A5, XIRP1, LOXL4, ERN1, SYTL5, B3GLCT, DKK1, PLOD2, FUT3, PAPSS2, MPRIP, E2F1, ALDOC, ZNF264, MCM5, ZDHHC21, MRAS, STEAP4, HERPUD2, HMGCS1, AKR1C3, SGSH, RNF6, TUBA1A, ZYX, RBP4, IQGAP2, NEDD4, BTN3A2, RBMS2, FGFR3, ZNF432, CDT1, TLR3, PHLDB2, RCBTB2, GJB1, IDS, GPX2, FUT1, TFDP2, TM4SF4, SKP2, FZD3, ZNF567, NT5E, ZNF83, GSN, SLC36A4, MCM4, BRCA2, PTGR1, PERP, PLCG1, SERPINB5, OSBPL3, MELTF, BDH1, FN1, POLR2J2, CCL20, MTMR6, MSH3, CLIP1, HOXA2, LPCAT1, GJB2, IL1RN, MOB3B, CCPG1, HLA-DMB, SHB, LETM2, HUS1, MIA, ARHGEF2, EEIG2, NUP58, ZNF185, AK2, PROM1, MACF1, DNAJC3, ERBIN, COG5, CDK8, TUSC3, MSMO1, EGR1, CARHSP1, FGF19, HECTD2, RDH10, MARCHF3, LAMP3, KMT2C, ADAM28, PTPN12, CEP89, FOLR1, TBCE, MBNL2, PALLD, CITED4, TAGLN, HIPK2, FOS, LGALS2, ARHGEF9, AMDHD2, PKIB, ISG20, CEBPA, AMOTL2, SLC22A15, TNFRSF11A, NQO1, TGFBI, DDC, TPPP3, UBL3, PAWR, ALDH3A1, TSPAN5, FUS, FUT6, ZNF519, BRAF, CRCP, ACAT2, ADCY9, SOD2, ORC1, SLC44A5, CA12, CLIP4, ZNRF1, PARD6B, TMEM132A, WDR72, RAB4B, CDCA7, VEGFA, ELF5, HOXC4, GNA12, CLIP2, UPK3B, GDA, NPNT, CXCL8, KCTD15, ATP11A, DHFR, HNF4G, SGPL1, PRR4, TFPI, COL9A3, ITPR2, TYMS, RGCC, KCNE3, AKAP12, ANXA2R, FBXO32, NFKBIA, CA13, UGT1A1, AKR1B10, DIXDC1, TAX1BP1, ARRB1, SYDE2, NAMPT, MAOA, PTGS2, RNF103, PRPS2, CLTA, APOBEC3G, CDKN1A, TMEM107, LGALS1, PPL, POMP, ENO2, FEN1, THSD4, PELI1, KYNU, KRT23, CLGN, IL17RB, SOX4, DOCK9, DGKH, LUC7L2, SPINK5, SCEL, KLHDC7A, ANXA10, ETV6, NUFIP1, SLC6A6, KRT80, RDM1, ISYNA1, DUT, S100A5, SPSB1, GALNT5, RLN2, CPXCR1, KRT20, FAR2, RAP2B, F2R, PSMD14, HOXB5, SQLE, NOX1, PTPN7, KBTBD11, LAT2, FAM3C, CTPS2, INSR, HPDL, MYLK, NUP43, MAP3K5, BRI3BP, RAP1GAP, RASGRF2, LGALS8, SNAPC4, ST6GALNAC3, MANEA, PTK6, ADORA2B, PTP4A1, MYO1B, MSH6, NNMT, UGGT2, TFF2, KDM4C, SPINK1, PLSCR4, PKN3, PNPLA8, GABRP, CLEC3A, GATA2, TPM2, MRPS30, RAB7B, TACC1, TPD52, COL16A1, ZC3H15, NMU, TOPORS, ATF6, ENC1, ATG5, CKAP4, HNRNPA2B1, LENG1, MMP15, EPHB6, SEC24D, MECOM, GLIS3, SULT1A2, RIOK3, SULT1A1, TARS3, HCFC1R1, DDIT4, RAD18, PPP1R18, VGLL1, BACE1, MPHOSPH8, IL1R2, SLC27A3, AQP1, KLK11, KRT17, GRK5, MINDY2, SCRN1, GCNT2, MACO1, PIR, BIRC3, PSPC1, LNX2, EEF2K, DPP4, DAB2, HSD3B7, SLC25A51, RRP9, KYAT1, OASL, LATS2, SDR16C5, IFI44, B3GALT5, USP13, ZBED1, IFRD1, WNT11, CSPG5, ANKRD13C, SP5, ST3GAL5, HDAC9, PRKAR1A, CCDC34, FOXC1, MICB, BRD10, STXBP6, MTMR11, QTGAL, CD74, ATL1, SLC16A6, BHLHA15, OSGEPL1, GLIPR1, ZDHHC11, MAGI2, TACSTD2, GNAI1, GINS4, MLLT11, ICAM2, STX7, CST6, DNAJC12, N4BP2L2, PADI2, GSTA4, JPH1, ALDH3A2, STK24, TMEM87A, SLC7A1, MATN2, HGD, SOSTDC1, CPEB4, ETFB, GLUL, ADRA2A, CLIC4, TRIB3, MYBPC3, WWOX, SDC1, GOSR2, TRIM29, POLR1D, SNTB1, CPEB2, HRCT1, MTSS1, NBL1, MUC13, ITPRID2, H4C14, SAV1, GRB14, BEST1, IL36RN, MMP7, USPL1, PPA2, PREP, TGFA, AP1S2, DIP2C, KRIT1, NPL, GGT1, AKR1C1, ASNS, CLDN2, GCAT, IFNGR1, DEPTOR, TCEAL4, ONECUT2, TGFBR3, CHD2, BRI3, OCEL1, CLYBL, TENT5A, IRS2, RTN4IP1, RHEB, C4BPB
Column: gm83-S2.xls-Hoja1-Unnamed_1
Caption: Additional data file 2The list was generated using GeneSpring software v 7.3.1. Out of the 54,675 transcripts contained in the microarray, 21,304 passed the control strength filter, 5,399 the Benjamini and Hochberg false discovery rate-corrected P < 0.05 filter, and 848 remained after filtering for at least a twofold expression difference (the genes presented in this file)  Click here for file

Genes (1518): KLK8, ZNF239, MORC3, TPD52, OASL, ETV5, MAPK8, PLPP3, RAB11FIP2, NET1, WAPL, CITED2, KIF5B, JAG1, AMMECR1, TTC28, INPP5F, NUP58, SRA1, BABAM2, PPP6R3, SLC16A5, TLCD5, SUMO3, HNRNPR, SLC12A8, SUN1, SYNCRIP, WDR35, SPECC1, ETV6, DNTTIP1, ADD2, VPS26A, ANKRD10, CCPG1, IFNGR2, CENATAC, CCDC82, ARL6IP6, COQ5, SERPINF1, ABTB2, HES6, NOS1AP, CMTM3, PIAS3, SLC16A14, POLR1E, COX7C, SWAP70, DNAJB6, FAS, MLLT10, RIOK1, ATF7, GRK5, PAX8, CCDC59, TLK1, YPEL2, CHD5, VPS26C, CMKLR2, ATP6V0A2, LARP1B, ACP2, HOXB8, FKBP5, POC1B, EPHB2, SLC44A1, RNH1, SLC19A1, INPP1, ZNF26, ZFP36, RPL37A, MGAT4B, PTBP3, CDKL1, CAPN1, CYB5D1, MRPL28, TRDMT1, MIER1, POR, BTG2, HNRNPD, DHFR, B3GAT3, KHDRBS3, PRMT7, CEP43, TPR, USP27X, NAA35, WDR74, EIF4A1, MAN2A1, SORT1, ATP8B1, CENPN, ASNS, CMC2, HINT2, ZNF426, IMMP1L, TUBE1, TWF2, GFER, AKAP13, H2AZ2, LEPR, TJP1, SDSL, ATG3, LRP8, DDIT4, OSR1, CACHD1, CEBPG, PARP4, ATMIN, CTSH, MIA3, GSPT2, SLC22A17, MACF1, TCEA1, ARHGAP1, SLC16A6, CSF1, ACTA2, IGF2BP2, MICALL1, SDHAF3, ELL3, MLF1, SRD5A1, ARHGEF3, MIF4GD, H2BC14, FYRD1, DBNL, EHF, PRDX6, VAMP1, COX4I2, MED8, SLC3A2, PTPRZ1, E2F5, ARPC1B, U2AF1, MICB, FOXO1, DMAC2L, GSTT2, SLC2A3, ZCCHC9, UBE2E2, CREM, DUSP7, TAX1BP1, BTNL9, HNRNPDL, TRIB1, KCNK6, FEZ2, ITPR2, SMOX, EIF3M, ASB13, PNMA2, IFNAR1, DDAH2, SATB1, CLTB, RAB31, H2BC12, USP34, GALNT7, ANAPC5, SMAD3, SLC35G1, ISOC1, GOLGA8A, IKZF2, ABCA3, PTER, RNPC3, HMGCR, COCH, AKR1C2, FKBP11, NAV1, RAB17, KRCC1, TCF7, SCAMP1, RBCK1, KLK6, GTF2H1, AIMP2, SH3PXD2A, USP40, PLPP5, P4HA2, NOS3, SPIRE1, HYI, TDRD3, PRRG4, IFRD1, MAPKBP1, SLC7A5, ZNF502, TM7SF2, GLDC, SCAF11, KRT13, SEC14L4, COL6A1, AP4E1, N4BP1, LRRC8D, TRIM8, HSPA4L, RHOB, POLD4, TM4SF18, INTS3, ARFGAP2, TTC3, ACCS, KIN, RALA, CDKN1C, ZNF548, FGD6, PTPN21, AVL9, SLC12A6, RAD1, SAMD8, NIBAN2, STXBP2, SHOC2, NFE2L1, DDX56, DAZAP2, PROCR, GPX1, RUFY2, CCDC15, SESN2, SLC9A8, ANKMY2, INHBB, TMEM52, JADE1, PDLIM1, F11R, HSPH1, RRP1, EZR, GATM, EBP, MNAT1, ZCCHC8, CYP20A1, TMX2, RPP30, AP5Z1, KIF21A, SLFN5, OSBPL10, NUAK2, MELK, LIMK2, FOXN3, RPUSD3, PRKCA, PSPH, PLLP, GABPB2, MSH3, SUMF2, CCDC6, KLHL7, IRS2, SPINT2, BIRC2, RIGI, FBXL15, ADD3, VLDLR, NUP50, KIF20A, PPP1R15A, GLRX3, ZNF550, SPRY4, EPHA4, EMP1, DDX5, PTCD1, PSMF1, RGS5, ZNF551, TBC1D9B, OSBPL5, DHX37, MAP3K12, ZNF599, TNFRSF9, ZFYVE16, SLC38A4, RAC2, ABCB6, SHMT2, VPS37C, AKNA, BCAN, MT1M, PSD3, CRAT, CAMK2D, ISG20, TLE2, CTSK, BNC2, STK10, DUSP9, PLEC, BRWD1, TFDP1, SLC45A1, EPM2AIP1, DEF6, ACTR1A, RAD54B, DBNDD1, ANKRD13A, VEZT, PRSS23, SYNJ1, TSC22D1, USP54, SPATS2L, IFITM1, OSGEPL1, INSIG1, RCAN1, BEAN1, CLCN3, ARL5B, BCAP29, FBXO44, PPM1E, RRP12, GIT2, CGREF1, NDUFA2, SFPQ, LCOR, CACNA1D, CHFR, CRIP2, HSPA13, SSX2IP, HARS2, USP16, YY1AP1, DCAF8, RASSF3, TCOF1, AP2A2, TUB, PTPA, SFXN2, GCH1, ANKRD11, TNNT1, CARS1, ZNF140, METTL21A, SEPSECS, CCT6B, PDPR, PICALM, ABCA1, STXBP5, SSBP4, SYT1, ALKBH8, SLC35C1, LAMA5, RHOT1, NUCB2, ZNF467, TACC1, ADAM9, EGFR, H2BC21, ZEB1, DUS4L, ADAMTSL4, HEBP2, SLC7A11, MYD88, MUTYH, PLSCR1, ANK2, BMP2K, SEC61A2, TIRAP, WNT9A, DHX57, TGFBI, CYP2R1, WASHC3, TK2, PPP3CA, ANKRD26, SYTL1, WIZ, G0S2, CNIH3, DST, GATA3, NRGN, RFX5, MACROH2A2, SERPINB8, MCTP1, BHLHE41, ZNF224, PRKAR2A, CTH, SMURF1, SERF1A, TMEM167A, KIAA1549, SGK3, EIF4E2, H2AC25, ANXA7, SBF2, SLC35D2, RALGDS, HOXA11, AKR1B1, SNX24, MXD4, PGBD3, PANK1, RREB1, KREMEN2, CENPL, ELF2, PAX6, STK17A, ZNF273, PTGDS, MAP4K4, IFIT3, MARCHF3, PCGF3, BEX2, RFC5, INTS4, DOCK5, TRIM7, RRAS2, CEP290, PRKAG2, TSPAN1, KLK10, RRP1B, EPHA7, VPS4A, PTK6, YIF1A, PAFAH1B2, CSNK2A2, CBS, APIP, RTN3, FUT1, SNX10, CROT, ZFHX3, ASS1, YARS1, HAUS2, MACROD1, TMEM158, TBC1D10A, PPP2R1B, SIPA1L2, TOB1, ADAMTSL1, PPP3CC, DRC8, ZNF559, TSSC4, MBNL2, ATOX1, PFKL, EIF4G2, KCTD15, YAF2, EEA1, CPEB4, CLDN11, CLEC2B, HIBADH, PPARD, RPS28, PLA2G12A, NCS1, CBFB, STAP2, H4C14, NSD1, MRPS25, ARHGAP10, TFPT, RASSF8, PPTC7, FOSL2, MORF4L2, CCSER2, NUDT1, SQSTM1, MAGED1, GRB10, ITFG2, PTPMT1, LARP4B, ILK, BRD8, CPAP, USP3, APOC1, RNMT, ZNF165, TLE3, AGGF1, TNFRSF21, FAM120AOS, NAMPT, MTX3, MAP1LC3B, CAPG, PER1, MTMR2, JUNB, NR1H3, MTCP1, H2BC5, GTPBP2, ZBTB21, GLRB, STYX, ABCG1, ESYT2, ROCK2, CDK6, PARP12, NFATC1, AQR, ASL, SERINC5, TFAM, ZMYM6, SRSF11, CHAF1B, RHEB, GRAMD2B, LONP1, TRIM44, COTL1, GFOD1, MAP4, TAS2R14, LYST, S100A4, SULT1A1, PDLIM5, PSMC3, JRKL, MAPK9, SHANK2, HSD17B1, PDHX, MPPE1, NLK, AS3MT, GPR161, FYN, RNF34, PDS5A, BTG3, STK40, TMEM181, CAMTA2, DPH6, USP47, CRBN, IDE, TADA3, LIN7C, CORO6, GSN, PCK2, MAP2, CHST3, FAR1, SLC25A23, ATP1B1, TIMM50, MIA, NFKBIA, PLS1, GNPTAB, RANGRF, TENT2, TGFB1, TACC2, SOWAHC, DOP1B, ZRANB1, ZNF93, CKMT2, SLC30A5, FSCN1, CTNND1, KLF3, THSD4, SNAPC4, PCBD2, ASCC1, HOXB2, FBXO4, NCKAP1, PCNT, XIAP, USP25, KAT6B, RIOK3, DDX51, MZF1, NEDD4L, AGRN, IGFBP4, STN1, PDLIM7, VPS37B, LACTB2, TMED4, SCYL2, RC3H2, MIB1, OCLN, COLGALT2, PDXK, STAMBPL1, ZFPL1, INHBE, H2AC6, PHKA2, CFAP263, MGST1, DCUN1D5, CTBS, MSX2, ACOT7, CYP2U1, GPER1, DYNC1H1, MALL, TPK1, GNE, TCF12, POMZP3, ZNF680, NPHP4, TMPO, CPT1A, CDK17, CMTM6, NDC80, ALKBH3, SPOP, CHEK1, ANKRD16, AMFR, ZNF717, ADGRB2, PCGF5, YPEL3, MON1A, HIRIP3, TIMM23, SFXN4, PODXL, TNFAIP8, ZDHHC14, MAP1B, NIPBL, YAP1, RASL10A, CANX, ALAS1, THBS4, GRIP2, ENTPD6, SH3BGR, URB1, RGMB, PITPNC1, MAGEH1, PEAR1, SCRN3, ACOX2, MID1, DONSON, PPP2R3A, ZNF511, RUFY1, S100A2, SNX8, NAV2, CFL2, PDP1, ERCC6, SLK, NDRG2, APP, NCOA1, TBCA, LSS, NT5DC1, CYP1B1, DLG1, ELF4, LPXN, LPCAT1, ABAT, NEO1, CILK1, SRSF1, NMU, ACTR6, PTTG1IP, CEP83, BCAM, CAVIN3, CAST, DNAJA4, ZNF75D, RBBP8, IL1R1, PARG, GPAT3, CIAPIN1, RIMS3, SLC4A5, COL6A2, FANCD2, CAMK1D, ATG13, NOTCH3, TSPAN31, ZFP91, NDUFV3, RASGRP2, BCR, CITED4, GNA12, RIF1, SMURF2, LUC7L2, RBM17, APEX2, ERI1, IFI30, ECE1, ARPC1A, MRPL43, SSPN, ABCA8, CLIC4, SCNN1A, TUBB2B, FADS1, IFT57, UNC5B, CD40, EHD1, SGPL1, HOOK3, PAOX, GLTP, MX2, SART1, ARHGAP29, SPHK1, ZBTB20, RFFL, UAP1, MCM10, SERPINA3, FANCF, KRT86, PTPRF, ZMYND11, BCL7A, RRP8, EFNA1, PSTPIP2, NT5E, SRSF9, COL5A2, JUP, CAPRIN1, FBXO31, NR2F1, PINK1, DPYSL2, SLF1, CHM, DOCK7, VRK2, DBP, DECR1, PAM, CDC123, TMOD3, TAF3, THYN1, WWTR1, IER3, CABLES1, CEP57, EML2, WT1, ZNF581, CCDC57, CAMK2B, PROS1, TM6SF1, UBA3, OGT, ARL4C, CKAP5, DNAJA1, PPT2, PPP4R1, PARD6A, ZMIZ1, ESPNL, BIRC3, ZNF280B, ZNRF1, TRRAP, PRPF40A, PLAAT4, SAMHD1, UBE2E3, CEP41, TRIB3, MED19, DAAM1, KCNQ4, EIF4EBP1, PDAP1, PDCD6, ZC3H12C, EXOC6, NUDT5, SP100, SF3B1, PRRT3, SLC39A10, PKP2, ZNF219, MAPKAPK5, NGEF, NAB1, DIP2A, IFIT5, TFAP2A, USP15, MYH11, POLR3E, CNNM1, KLK5, TROAP, EFNB2, SOX9, ELP2, GART, SLC2A12, PMAIP1, SLC6A6, PWP1, DLC1, MANSC1, EFNB3, JAG2, SPTLC1, PHF21A, EPHX4, PSMG2, CA11, INPP4B, SFN, ISG15, JMJD1C, HOXB4, JADE2, TNFRSF12A, CERT1, TSPAN4, RHOU, TRIP12, GNB2, ARRDC1, MSRA, AGPAT3, KLF6, PSMD13, F2R, NUDT22, BCL2L11, STX1A, EIF5, DHTKD1, HOXA5, S100A16, USP18, ITPRIP, PAX2, ARMCX2, ANO1, GFM2, MRAS, DLD, GPATCH11, ZNF431, DDX10, AKTIP, NF1, RET, ARHGEF28, DUS3L, NLN, EDEM1, AKR1C1, NFIB, DCBLD1, TSPAN33, GATAD1, NIN, UCP2, PPP1CA, DENR, PLAUR, CDR2, ZDHHC16, CUL5, MED27, SAP30, MAML2, HOMER1, NFE2L3, CCNG2, TMTC2, ANK1, UPF2, NECAB3, MKI67, MVP, HLCS, TRAPPC10, PLCG2, MAGEE1, PDZK1IP1, COQ7, FBXO2, CAMTA1, TMC7, OLFML2A, FAM24B, HMGN1, PGPEP1, PIK3AP1, BCL2L1, MT1A, PALD1, PRDM15, TGM2, CCDC80, C1GALT1, FAM135A, SELENOS, KMT5B, ALG9, GSR, GTPBP4, PHYH, NMT2, SRGN, KMT5A, ZNF85, CFAP97, MRPS5, PNPLA6, NR2F2, PTPN11, AHI1, PLEKHA2, COL17A1, DENND5A, SIGIRR, ZNF430, PLXNA1, WASL, MRPL39, SLC44A2, MATCAP2, SCAF4, SELENOI, SHOX2, SULT2B1, COL6A3, ZNF202, DEPTOR, CBR3, SAR1A, NOTCH4, CNN3, VEGFA, ACADS, RABL3, ICA1L, TRAK1, NT5C2, RBM8A, IGDCC4, PNPLA8, ROBO3, DIDO1, VEPH1, VTI1A, IRS1, OPTN, ABRAXAS1, ZNF253, CLGN, PHLDB2, SYNE2, RUFY3, RIPOR1, NTSR1, CBL, H1-0, UBE2H, BLOC1S2, COG5, FOXD1, PHGDH, PTGES, ZNF596, PSMD9, SQOR, RP9, PDIA2, SMU1, CRYZL1, DISP2, TCHP, TBC1D17, KRT85, PRMT2, JMY, FZD4, PRAME, NSD3, RBM24, PDK1, XRN1, HP, KLK7, UBE3C, IFNAR2, RBM3, IQGAP1, GRB2, RAD50, BRAF, TXNRD2, MPHOSPH9, CCDC88A, FHL1, BACH1, ACER3, SNX21, CYP4V2, ITGA6, CDKL3, P3H2, CEBPB, IL10RB, EPB41L5, IVNS1ABP, ZNF14, MLH1, BRINP3, COX20, ADARB1, STX5, PGAP1, PTPRO, ING4, BCL7B, AGAP4, BIN1, ITGB4, ACY1, AARS1, RPL28, DLX1, MAFG, TRIOBP, CLDN1, SNX15, DDX19B, EXOSC6, MAPKAP1, RHBDL2, FAM76B, CALB2, ATF5, SH2B3, DDA1, MRPS14, HNRNPAB, PRICKLE1, SEMA3C, PSAT1, ODC1, ZDHHC24, TPD52L2, PALS1, OSBPL1A, BIK, TTC17, DDR2, RHOBTB3, THBS3, VAMP8, JDP2, PRND, POLR3B, CFLAR, HNRNPC, CXCL5, DPY19L1, TBL1X, BLVRA, MEIS2, INVS, RAB27B, HERPUD2, CHD2, MBNL1, DNMBP, HIVEP2, SCLT1, SHH, SERPINE1, PURB, ZMIZ2, WDR36, CSAD, NEDD1, WASHC4, COPZ2, PIGP, POLL, MRPL48, SIX1, TOLLIP, XDH, SREK1, WSB2, MRPL42, STK39, HHEX, RGS20, RELL1, THAP12, TBC1D2, NHSL1, SIM2, NRROS, SCCPDH, KLF4, ING3, ENAH, NLGN2, RPS6KA4, MYO1E, RPS6KB2, RAPGEFL1, NIBAN1, MRPL35, SAAL1, USP6NL, CCDC68, RASAL2, RAB35, SOX4, CGRRF1, IKBIP, MCM3AP, CHST2, HSPE1, PAFAH1B1, ZCWPW1, THRAP3, KRIT1, NHLRC2, MTCH2, GPT2, SNRPA1, BDH1, JUN, WDR4, ZDHHC4, SMC3, ELF3, ACSS1, CDC42EP1, HOXB9, NCEH1, TMEM41B, MSMO1, RAB6A, GAS6, CRISPLD2, CLIP1, HYCC1, ATP11B, PSKH1, LTO1, POLR1D, ZNF493, CREB3L1, RBMS2, CORO1C, HBEGF, OGFRL1, IFIT1, ETV1, NRIP3, ALG13, ANTXR2, AKR1E2, CDKN1A, TMEM63A, PNPO, NFIL3, NDUFS8, GOSR2, SFRP1, EGR3, MED13L, PYGB, STAU2, SLC20A2, TSG101, APAF1, TRIM52, PYM1, RNF187, ADAM22, GRHL1, CREG1, WDR33, LRRFIP2, CMTM7, NPAS2, GFPT1, LMTK2, TAOK3, NELFE, MT1F, PCDHGA4, GHITM, BRAP, MTFR1, PBXIP1, RPS23, ZSCAN18, BCAT1, KIF3A, RNF10, MASP2, ARHGEF2, YKT6, SCRN1, SEC22C, FDX1, HERC5, IGSF3, PELO, NUP98, EEF1A1, MRPS10, FEZ1, TWSG1, GET1, LGALS3BP, PML, PDE5A, KLF13, WARS1, ALS2, CLPB, RAB1B, HIP1R, PFKP, PHF20L1, ATG10, ERAP1, PRAF2, ETV4, ARHGEF12, RUNX2, ETS1, PSMG1, SMN1, BACE1, GLRX2, NRAS, TNK2, SRSF8, ZFR, OGDH, PLEKHA8, DR1, IRF5, GLS, SCG2, FPGS, PITRM1, PRPF18, STYXL1, MRPS16, PEX11G, ATP5PF, ELOA, GUSB, UFM1, SIVA1, COL13A1, MKKS, RANBP1, ARHGAP32, FAM20C, AHNAK, PNRC1, FARP1, NAA15, NIPA1, GJB5, AIFM2, IMPDH1, FGFR1OP2, CD302, SCHIP1, ROBO4, FGFR4, MAT2A, SIRAL1, RBM19, ABLIM1, NRBF2, SLC1A4, ITCH, ASAH1, PTPRH, SLC39A4, TMEM116, SLC2A6, DOC2A, PLCB1, MEF2A, FGF2, HEATR3, SERPINB9, CAP2, HDAC9, ADAP1, MACROH2A1, NEDD4, XBP1, P4HA1, HERPUD1, SHC2, MTG1, RACK1, PXMP2, GLUD1, GRAMD1B, STRN, DEPDC7, RAB39B, HOXB6, RAP2B, SHKBP1, FCHSD2, GSDMB, DYRK1A, EEIG1, GDI2, SLC9A3, UBR5, GPR137B, SLC22A5, CXADR, SERPINA1, TSPAN15, METTL27, PDSS2, PCGF6, HMBS, SSRP1, CDCP1, XPOT, RDH13, CHUK, HOXB7, VMP1, KCTD20, ISYNA1, WWP2, SSBP2, F2, ORC5, NR3C1, FOXQ1, POGK, SPECC1L, OGDHL, PEX13, PIK3R3, BCAS4, ZNF506, SEPHS1, ZNF655, HCFC2, PPP2R2C, BORCS5, MUS81, BNIP3L, DNA2, ZNF107, STOML1, CD109, TENT5A, DUSP2, COL27A1, WHRN, COL18A1, BCAR1, DNAJC9, RNF125, PHLDA1, PTX3, DDR1, SEC14L1, PDCD5, FHL2, LPGAT1, OSBPL3, PHLDA2, CSGALNACT2, FBH1, RIOK2, DGKZ, SPAST, RAP2C, FBXL17, CCDC78, WTAP, DDB2, BAG2, MYO10, MAD1L1, STOM, HOXB5, KIF1A, LYSMD4, BAZ1B, UACA, SEMA4B, BBX, CHID1, RALB, IPO9, GRTP1
Column: gm83-S5.xls-Hoja1-Unnamed_1
Caption: Additional data file 5The list was generated using GeneSpring software v 7.3.1. Out of the 54,675 transcripts contained in the microarray, 21,340 passed the control strength filter, 7,612 the Benjamini and Hochberg false discovery rate-corrected P < 0.05 filter, and 2,248 remained after filtering for at least a twofold expression difference (the genes presented in this file)  Click here for file

Paper: PMC2768990 (part 1 of 2)
